Gene lists read by software from the paper's tables and supplementary files (Rummagene). Names were converted to human gene symbols, whatever the organism studied; row order is not kept.

Genes (85): ABCA1, ADAMTS12, ADGRF5, ALG13, ALS2CL, ARMCX1, ATE1, ATP7A, BCHE, BCL11A, BMP2, CA9, CCNG2, COL4A5, COL8A1, DLG3, DMBT1, DNASE1L1, DOC2A, DSCAM, EDIL3, EDN1, ENTPD7, F8, FAM3A, FGF1, FGF13, FHL1, FLG, FN1, FOXA2, FOXO4, GBP2, H6PD, HAS2, HEG1, IDH2, IFIT1, IFIT2, IFIT3, IGSF1, ISM1, KISS1, KLF9, KLHL24, KRT19, KRTAP2-3, L1CAM, LAMA5, MAGEE1, MAMLD1, MSH5, MT1X, NOXA1, NRP2, OASL, OPHN1, P3H2, PDK4, RASGRF1, RRP12, RYR2, SCN5A, SCNN1D, SEPTIN6, SH3BGRL, SLC16A2, SLC41A3, SLC5A6, SLC7A11, SYNE2, SYTL4, TAFAZZIN, TAGLN, TCEAL3, TENM1, TESC, TFAP2C, TGFB2, TRIOBP, VCAN, VGLL3, ZC3HAV1, ZMAT1, ZNF280C
Column: oncotarget-08-66758-s002.xlsx-most_differentially_exp_genes-ensembl_gene_id
Caption: with four targeted candidate genes (FOXO4, IDH2, TGFβ2 and FN1) and seventeen downregulated genes (**Supplementary Data Gene Expression**)

Genes (84): ABCA1, ADAMTS12, ADGRF5, ALG13, ALS2CL, ARMCX1, ATE1, ATP7A, BCHE, BCL11A, BMP2, CA9, CCNG2, COL4A5, COL8A1, DLG3, DMBT1, DNASE1L1, DOC2A, DSCAM, EDIL3, EDN1, ENTPD7, F8, FAM3A, FGF1, FGF13, FHL1, FLG, FN1, FOXA2, FOXO4, GBP2, H6PD, HAS2, HEG1, IDH2, IFIT1, IFIT2, IFIT3, IGSF1, ISM1, KISS1, KLF9, KLHL24, KRT19, KRTAP2-1, L1CAM, LAMA5, MAGEE1, MAMLD1, MSH5, MT1X, NOXA1, NRP2, OASL, OPHN1, P3H2, PDK4, RASGRF1, RRP12, RYR2, SCN5A, SCNN1D, SEPTIN6, SH3BGRL, SLC16A2, SLC41A3, SLC5A6, SLC7A11, SYNE2, SYTL4, TAGLN, TCEAL3, TENM1, TESC, TFAP2C, TGFB2, TRIOBP, VCAN, VGLL3, ZC3HAV1, ZMAT1, ZNF280C
Column: oncotarget-08-66758-s002.xlsx-most_differentially_exp_genes-external_gene_id
Caption: with four targeted candidate genes (FOXO4, IDH2, TGFβ2 and FN1) and seventeen downregulated genes (**Supplementary Data Gene Expression**)

Paper: PMC5620134
